Paper: PMC6592293
Source: Rummagene, which extracts columns of genes from supplementary tables. Genes are given as human symbols even where the study used another organism, and not in the table's order.

Column: oncotarget-10-4026.nxml--Other_genes
Caption: showed mutations in additional genes including 25 cases with additional KRAS and/or GNAS mutations (**Table 5**)  Summarizes the non KRAS/GNAS mutations found in precursor lesionsVHLPIK3CA, TP53ATMSMAD4CDKN2AAPC, FGFR3, JAK3RB1, AKT1, ARID1A, MET, FBXW7, ERBB4, PTEN, FGFR2, KIT, SMO
Genes (7): SMAD4, VHL, APC, BRAF, ATM, CDKN2A, TP53
